Gene lists read by software from the paper's tables and supplementary files (Rummagene). Names were converted to human gene symbols, whatever the organism studied; row order is not kept.

Genes (64): ABCB5 ABCB9 ACADL ALDOA ATN1 ATP9B CATSPER1 CDC14A CDKN1A CEBPB COL6A3 CTSH CUL1 DGKE DHH ERCC5 GATAD2A GMNN HDAC3 INTS8 KCTD10 KDM2B KIF15 LITAF MAP1B MARCHF10 MED1 MED12 NDUFC2 NETO2 NGDN NR1I3 NUTF2 NXF1 OPLAH P4HB PDIA3 PIGV PIK3C3 PIP5K1A PPP1CA PRKAA2 PXDN RNF126 RNF182 RSKR SKA1 SKP1 SLC7A4 SNIP1 SRSF4 STOM SUPT6H TCHH TRIO TTC19 UBB UBE2F UBE2Q2 VAC14 WARS2 YBX3 ZNF503 ZYG11B
Column: supp_g3.114.010546_TableS1.xlsx-Sheet3-Unnamed_3
Caption: Supporting Information

Paper: PMC4025478
